Paper: PMC7010776
Gene lists read by software from the paper's tables and supplementary files (Rummagene). Names were converted to human gene symbols, whatever the organism studied; row order is not kept.

Column: 41467_2020_14600_MOESM4_ESM.xlsx-SNP_Gene_List-Asthma_genes_references
Caption: We considered the protein–protein interaction constructed previously**1**  Supplementary Data 1
Genes (37): ADRA1B, CDHR3, DENND1B, DPP10, GAB1, GNA13, GSDMB, HLA-DQA1, HLA-DRA, IKZF4, IL13, IL2RB, IL33, IL33R, IL6R, KCNG4, KCNIP4, KLK3, LRRC32, NDFIP1, ORMDL3, PCDH20, PDE4D, PRKG1, PRNP, PSORS1C1, PTCHD3, PYHIN1, RAD50, RORA, SMAD3, STARD3, TAP2, TLE4, TNIP1, TSLP, WDR36

Column: 41467_2020_14600_MOESM6_ESM.xlsx-Sheet1-Unnamed_1
Caption: from the recent literature (see Methods). The asthma seed gene set is composed of **3**  Supplementary Data 3
Genes (14): AR, CTNNB1, ESR1, MAPK1, MAPK3, MAPK8, MDM2, NFKB1, RELA, SMAD3, STAT1, STAT3, TGFBR2, TP53

Column: 41467_2020_14600_MOESM5_ESM.xlsx-Sheet1-COPD_genes_references
Caption: and the COPD gene set is composed of 30 genes (Supplementary Data 1 and **2**)  Supplementary Data 2
Genes (30): ADAM19, ADGRG6, AGER, ARMC2, CFDP1, CHRNA5, CYP2A6, DLC1, DSP, EEFSEC, EGLN2, ELN, FAM13A, FBLN5, GSTCD, HHIP, HTR4, IL27, IREB2, MMP12, MTCL1, PID1, RARB, RIN3, SERPINA1, SFTPD, SGF29, TET2, TGFB2, TUFM
